Paper: PMC5734987
Source: Rummagene, which extracts columns of genes from supplementary tables. Genes are given as human symbols even where the study used another organism, and not in the table's order.

Column: v1.xml-Table_1-Protein_2
Genes (11): CHD4, GATAD2A, GATAD2B, HDAC1, HDAC2, MBD2, MBD3, MTA1, MTA2, RBBP4, RBBP7
